Paper: PMC7584792
Source: Rummagene, which extracts columns of genes from supplementary tables. Genes are given as human symbols even where the study used another organism, and not in the table's order.

Column: main.nxml--Haplotype
Caption: per population were 5200 bp in length containing nine polymorphic sites with no indels (**Table 2**)  Summary of polymorphisms in cpDNA sequences60C1C2C3C4C5C6C7C8
Genes (6): C2 C3 C4A C5 C6 C7
